Gene lists read by software from the paper's tables and supplementary files (Rummagene). Names were converted to human gene symbols, whatever the organism studied; row order is not kept.

Genes (15): HAT1, NAT9, KAT6B, EP300, KAT2A, KAT5, NAT14, BLOC1S1, KAT8, NAA60, KAT2B, NAT10, ELP3, ASPNAT, KAT6A
Column: v1.xml-Table_1-Gene_Name

Paper: PMC5912981
